Gene lists read by software from the paper's tables and supplementary files (Rummagene). Names were converted to human gene symbols, whatever the organism studied; row order is not kept.

Genes (7): BEX2, CD44, DCLK1, PROM1, SHH, YAP1, ZEB1
Column: fphys-12-824261.nxml--Molecule
Caption: In this work, we review the recent progress of CSC research in iCCA (**Table 1**)  Important proteins for the functioning of the cancer stem cells (CSCs) of intrahepatic cholangiocarcinoma (iCCA)CD133CD44ZEB1TGF-βBEX2PGC-1aDCLK1YAPSHH

Paper: PMC8801575
